Paper: PMC8921613
Source: Rummagene, which extracts columns of genes from supplementary tables. Genes are given as human symbols even where the study used another organism, and not in the table's order.

Column: supplementary_table_s4_bbab548.xlsx-Sheet1-Unnamed_3
Caption: only three were well-known cancer genes annotated by the OMIM database to cancer-related phenotypes (**Supplementary Table S4**)  Click here for additional data file
Genes (139): ADGRB3, ADGRL3, AGBL4, AKAP14, ANK3, ANKRD20A1, ANKS1B, APP, AR, ARID1A, ASAP1, ATM, ATRX, AUTS2, AXIN1, BRAF, CACNA1C, CACNA2D3, CADM2, CASK, CCSER1, CDH12, CDH13, CDH18, CNTN1, CNTN4, CNTN5, CNTNAP2, CNTNAP5, CREBBP, CSMD1, CSMD3, CTNNA2, CTNNA3, CTNNB1, CTNND2, DAB1, DACH1, DAXX, DCC, DLG2, DLGAP1, DMD, DPP10, DTNB, EGFR, EPHA3, EPHA6, ERBB4, ERC2, ESR1, ESRRG, EYS, FBN2, FGF12, FHIT, GALNT13, GALNTL6, GNAQ, GPC5, GPC6, GRIA1, GRID2, GRIK2, GRIN2A, GRIN2B, GRM8, HDAC9, IL1RAPL2, KCNB2, KCND2, KCNIP4, KDM6A, KHDRBS2, LINGO2, LRP1B, LRRC4C, LRRC7, LRRTM4, LSAMP, MACROD2, MAGI1, MAGI2, MCC, MEOX2, MGAT4C, MTUS2, MYC, NALF1, NEDD4L, NEGR1, NEK2, NELL1, NF1, NKAIN2, NLGN1, NRG1, NRG3, NRXN1, NRXN3, NTM, OPCML, OR5D18, PCDH15, PCDH9, PDE4D, PIK3CA, PLCB1, PPFIA2, PRKCB, PRKG1, PRKN, PTCH1, PTK2, PTPRD, PTPRM, PTPRT, RBFOX1, RIMS1, RIMS2, ROBO1, ROBO2, RYR2, SGCZ, SH3GL2, SLIT2, SMARCA4, SNTG1, SNTG2, SPAG16, STK3, SYT1, TP53, TRDN, VHL, WWOX, XIRP2, ZMIZ1, ZNF385D
